Paper: PMC11817138
Gene lists read by software from the paper's tables and supplementary files (Rummagene). Names were converted to human gene symbols, whatever the organism studied; row order is not kept.

Column: cells-14-00222.nxml-Table_1-Gene
Genes (7): AGER, CMTM4, COL6A3, FN1, PEX11B, POSTN, TOM1L1
